Paper: PMC12396253
Source: Rummagene, which extracts columns of genes from supplementary tables. Genes are given as human symbols even where the study used another organism, and not in the table's order.

Column: mmc2.xlsx-241223_rowRanges_all_1940_peaks-Unnamed_6
Genes (1203): ABCA4, ABCB9, ABCC1, ABCG1, ABHD17A, ABHD2, ABLIM1, ACO2, ACOT11, ACOT9, ACOX3, ACOXL, ACSF3, ACSL6, ACTR3C, ACVR1, ADAMTS17, ADAMTSL4, ADARB1, ADD3, ADGRB2, ADGRE2, ADGRF1, ADGRG1, ADGRG5, ADO, ADRA2A, ADRB2, ADSS2, AFF1, AGAP1, AGFG2, AGO2, AHNAK, AIF1, AIF1L, AIM2, AK2, AK4, AKAP13, AKNA, ALDH2, ALDH3B1, ALOX15B, AMN1, AMPD2, AMT, AMZ2, ANKDD1A, ANKRD11, ANKRD18B, ANKRD22, ANKRD33B, ANO10, ANO4, ANP32B, ANPEP, ANXA2, ANXA5, ANXA6, AOAH, AOPEP, AP1S3, APBB1IP, APOBEC3H, APOL3, APOL6, ARAP2, ARHGAP22, ARHGAP25, ARHGAP26, ARHGAP39, ARHGAP40, ARHGEF1, ARHGEF3, ARID1B, ARID5B, ARL6IP5, ARMC6, ARPC1B, ARPC2, ARRB2, ARSA, ART3, ASAP1, ASB4, ASCL2, ASIP, ASMTL, ASTN2, ATF7IP, ATF7IP2, ATG10, ATM, ATP2A2, ATP2A3, ATP2B2, ATP2B4, ATP2C1, ATP5IF1, ATP6V1G2, ATP6V1G3, ATXN1, ATXN7L1, AUTS2, AZI2, B3GALT1, B4GALNT3, B4GALT5, BABAM2, BACH2, BAIAP3, BANK1, BARX2, BBC3, BCDIN3D, BCL11B, BCL2, BCL2L14, BCR, BEND4, BEND6, BICC1, BICDL1, BICRAL, BIN1, BIN2, BIRC3, BMP1, BPNT2, BRD4, BRD7, BRF1, BRME1, BTBD3, BUB1, C10orf105, C19orf81, C1GALT1, C20orf203, C3orf18, CAB39, CABIN1, CACNA1C, CACNA2D4, CACNG2, CACTIN, CADM1, CALCRL, CAMK2N2, CAMTA1, CARD11, CARS2, CBFA2T3, CBLB, CBR4, CBX7, CCDC12, CCDC149, CCDC74A, CCDC85A, CCDC88C, CCL18, CCL5, CCND3, CCNI2, CCR6, CCSER1, CD226, CD247, CD2BP2, CD37, CD44, CD48, CD5, CD53, CD6, CD7, CD72, CD79A, CD81, CD99, CDC14A, CDC42EP3, CDC42SE2, CDC7, CDH13, CDH17, CDK14, CDK17, CDK18, CDK5RAP1, CDK6, CDKN1B, CDKN2B, CDRT15, CEACAM21, CELF2, CEMIP2, CEP78, CERKL, CERS4, CFAP20, CFAP20DC, CFAP251, CFAP299, CFAP61, CFAP77, CFLAR, CHAF1A, CHD2, CHD4, CHD7, CHI3L2, CHMP6, CHRNA7, CIBAR2, CIDEA, CIITA, CIMAP2, CISD3, CLDN10, CLDN15, CLEC11A, CLEC2D, CLIC1, CLIC5, CLIP4, CLSTN1, CMC1, CMIP, CMKLR1, CNNM2, CNOT12, CNOT6L, CNPY4, COBLL1, COL27A1, COL6A3, COL9A3, COPB1, CORO1B, CORO1C, CPT1A, CPXM1, CRB2, CREB5, CREM, CRISPLD1, CRY1, CSF2, CSNK1D, CST7, CST9, CTAGE1, CTIF, CTNNBIP1, CTNND2, CTR9, CTSE, CUBN, CUEDC1, CXCL2, CXCL3, CXCR3, CXCR4, CXCR5, CYB5R1, CYB5R3, CYFIP2, CYP26A1, CYP4F12, CYRIB, CYTH1, CYTH3, CYTIP, DACH1, DACT1, DAPK1, DAZAP1, DBNDD1, DCPS, DCSTAMP, DDX1, DEFB129, DEFB131A, DENND2D, DENND3, DFFB, DGCR8, DGKD, DGKH, DGKQ, DGKZ, DGLUCY, DHRS11, DHRS12, DIDO1, DIP2A, DIP2C, DIPK1A, DIXDC1, DLEC1, DLG2, DLG5, DLK1, DLX1, DNAAF3, DNAH10, DNAI2, DNAJB12, DNAJB6, DNAJC17, DNAJC5, DNAJC8, DNM2, DOCK8, DOK4, DPP8, DPYSL2, DPYSL4, DRC7, DSG2, DST, DTHD1, DUS2, DUSP2, DYRK1A, DZIP1L, EBF4, ECE1, EDARADD, EDEM1, EDEM2, EEIG2, EEPD1, EFHB, EFHC2, EFNA5, EGFR, EHD1, EHD2, EIF2S3B, EIF4E3, ELF1, ELK3, ELMO1, ELOVL6, ELOVL7, EMID1, EMILIN2, EMP1, ENC1, EPHA4, EPHB1, EPPK1, EPS15L1, EPS8L1, ERLN, ERN1, ESPN, ETS1, EVI2B, F2R, FAM107B, FAM117A, FAM167A, FAM174B, FAM193A, FAM9B, FAM9C, FAR2, FASLG, FBRSL1, FBXO34, FBXO41, FBXO48, FBXW10B, FCGR3A, FCGR3B, FCHSD2, FCMR, FERMT1, FFAR2, FGD2, FGFBP2, FGFR3, FHL2, FILIP1, FKBP11, FLNA, FLT3, FNBP1, FOS, FOXE1, FOXK2, FOXN1, FOXN3, FOXO1, FOXP1, FRMD4B, FRMD8, FSCN3, FSIP1, FYCO1, FYN, FZD1, GAB1, GAB3, GADD45B, GALNT10, GALNT11, GARIN4, GARRE1, GATA3, GATA6, GATAD2A, GBP1, GCNT2, GDPD5, GFOD1, GGA1, GGA2, GGA3, GGTA1, GIMAP2, GIMAP8, GIPR, GK5, GLG1, GLIS1, GLMP, GMPS, GNAO1, GNB4, GNB5, GNG14, GNG2, GNS, GOLGA4, GOLIM4, GOLM1, GPD1L, GPR132, GPR15LG, GPR171, GPR18, GPR183, GPR21, GPR55, GPR68, GPRC5C, GPRIN1, GPRIN3, GPSM1, GPT2, GRAMD4, GRB7, GRIN2D, GRK2, GSE1, GTF2I, GTF3C1, GTF3C6, GUCY1A1, GUCY1B1, GXYLT1, GYG1, GZMB, GZMM, H2BC10, H4C8, HAVCR1, HDAC4, HELZ, HIC1, HID1, HIP1, HIRA, HIVEP3, HK1, HLX, HMBOX1, HNRNPA1, HNRNPC, HNRNPUL1, HOXC4, HPS4, HPSE, HS6ST1, HSBP1L1, HSH2D, HSPA4L, HSPA8, HSPA9, HSPB1, HTR1F, HTR2A, HTRA3, HTT, HVCN1, IARS1, ICA1, ICAM2, ICAM5, IDH2, IFIT1B, IFITM10, IFNG, IFNLR1, IGF2R, IGFBP7, IGSF6, IKZF1, IKZF3, IL10RA, IL12RB2, IL17C, IL18R1, IL21R, IL2RB, INHBA, INPP4A, INPP5A, INTS1, INTU, IPCEF1, IQCE, IQCN, IQSEC1, IRF2, IRF2BP2, ISG15, ITGAE, ITGAM, ITGAX, ITGB5, ITK, ITPA, ITPRIP, ITPRIPL1, JAG1, JAKMIP1, JPH3, JUP, KANK1, KAT7, KAT8, KCNAB2, KCNC4, KCNIP1, KCNIP2, KCNK9, KCNN4, KCNQ1, KCTD3, KDM1A, KDM2B, KDM4B, KIAA0232, KIAA0513, KIAA1671, KIF12, KIF21A, KIF2A, KIF3C, KIF5C, KIRREL1, KIT, KL, KLF11, KLF12, KLF13, KLF2, KLHDC4, KLRD1, KPNB1, KRT2, KRT7, KRT71, KRT74, KRTAP10-8, KRTAP12-3, KSR1, KYNU, L3MBTL4, LAG3, LAIR1, LAMC1, LARP1, LCA5, LCK, LCLAT1, LCOR, LCP1, LCT, LDLRAD3, LGR6, LIMD1, LLGL2, LMAN2, LMX1B, LOC124902392, LOC124902436, LOC124906010, LOC127903862, LPAR5, LPCAT1, LPCAT2, LPIN1, LPIN2, LPP, LRBA, LRP1B, LRP6, LRRC8A, LRRC8C, LRRFIP1, LRRK2, LUZP1, LY9, LYAR, LYL1, LYN, LYST, MACROD2, MACROH2A1, MAD1L1, MADCAM1, MAF, MAL, MAML3, MANBA, MAP2, MAP3K20, MAPK1, MAPK10, MAPK14, MAPKAPK2, MAPT, MARCHF3, MARCHF4, MARK2, MAST4, MATR3, MBP, MCF2L, MCF2L2, MCOLN1, MCOLN3, MCTP1, MDGA1, ME1, MED12L, MED15, MEI4, MERTK, METRNL, METTL21A, MEX3B, MFSD2A, MGAT4B, MGAT5, MGLL, MIB2, MICU1, MIDN, MIGA2, MINDY4B, MITF, MLLT3, MMP28, MN1, MOB3A, MOV10, MPRIP, MRFAP1, MROH8, MRPL1, MRPL10, MRPL15, MS4A10, MS4A4A, MSH2, MSI2, MSN, MT1F, MTSS1, MUSK, MXI1, MYBL1, MYH9, MYL10, MYL12B, MYO1B, MYO1C, MYO5C, MYO9B, MYOM2, MYRFL, NAALADL2, NABP1, NAIF1, NBN, NCALD, NCAPD3, NCLN, NCOA1, NCOA7, NCOR2, NCR1, NDE1, NDFIP1, NDFIP2, NDRG1, NDRG2, NDRG4, NECAP2, NEK6, NEK7, NEURL1B, NFASC, NFATC2, NFATC4, NFIX, NFKB1, NFX1, NHEJ1, NHERF2, NHSL2, NIBAN1, NIBAN2, NIBAN3, NLN, NLRC5, NME7, NMRAL1, NNMT, NOC4L, NOSIP, NOTCH1, NOTUM, NPRL3, NPTX1, NPTX2, NR3C2, NRARP, NRCAM, NRG2, NSD3, NT5C2, NT5M, NUB1, NUCB2, NUDT5, NUMBL, NUP210, NXPH2, NXPH4, OASL, OPA3, OPCML, OPTN, OR1E2, OR1M1, ORAI2, OSBP2, OSBPL1A, OSBPL7, OSM, OSR2, OSTF1, OTUB1, OXR1, P2RX1, P2RY8, PALM, PARL, PARM1, PARVB, PBX1, PBX3, PBX4, PCNT, PCNX1, PCSK7, PCYT1A, PDE4D, PDE8B, PDGFB, PDIA5, PDZK1, PER2, PEX14, PEX39, PFAS, PHETA1, PHF19, PHF21A, PHLPP1, PI4K2A, PI4K2B, PI4KA, PIEZO1, PIEZO2, PIGA, PIK3CA, PIK3CB, PIK3CG, PIK3IP1, PIK3R5, PIK3R6, PIN4, PIP4K2A, PIP5K1B, PIP5K1C, PIP5KL1, PITPNC1, PITPNM2, PKN1, PLA2G15, PLAAT3, PLAAT4, PLB1, PLCG2, PLCXD2, PLD3, PLEK, PLEKHF1, PLXNA4, PLXND1, POLR1A, POLR1E, POP4, POU2F2, PPCDC, PPHLN1, PPM1H, PPP1R16B, PPP2R2B, PPP2R2D, PPP2R5B, PPP2R5C, PPP3CA, PPP3CC, PRAM1, PRDM1, PRDM11, PRELID2, PREP, PREX1, PRF1, PRICKLE1, PRKCB, PRKCE, PRKCH, PRKCQ, PROM1, PROSER2, PRPF40B, PRR5, PRR5L, PRRG4, PRSS1, PRSS16, PRSS2, PSD3, PSMA6, PSTPIP1, PTCH1, PTGER2, PTGER4, PTH2R, PTK2B, PTK7, PTMA, PTPN2, PTPRC, PTPRE, PTPRJ, PXK, PYGB, QPRT, RAB11FIP4, RAB29, RAB37, RAB3C, RAB8B, RAD51B, RALGAPA2, RALGPS1, RAP1GAP2, RAP2B, RAPGEF1, RAPSN, RARA, RASSF4, RASSF5, RAVER2, RBCK1, RBM39, RBPMS, RCBTB2, RD3, REEP5, REM2, RET, RGS3, RGS9, RHBDF2, RHOG, RHOH, RIMBP2, RIN3, RINL, RIPOR1, RNF125, RNF126, RNF19B, RNF212, RNF213, ROPN1L, ROR1, ROR2, RORA, RPA1, RPAP2, RPH3AL, RPN1, RPS6KA2, RPS6KA5, RREB1, RSU1, RTKN, RTP5, RUNX1, RUSC2, S100P, S1PR5, SAMD10, SAMD3, SAMD4A, SARS2, SATB1, SCARB1, SCGB1C2, SCHIP1, SCLT1, SCML4, SDCBP, SDK2, SEC16B, SEC61B, SECISBP2, SELL, SEMA4D, SEPTIN9, SERBP1, SERPINB6, SETBP1, SETX, SFI1, SFMBT1, SGCD, SGMS2, SGPP1, SH2B3, SH3BP2, SH3BP5, SH3BP5L, SH3D19, SH3RF1, SIGLEC6, SIGLEC9, SIPA1L1, SKAP1, SKI, SLA, SLA2, SLAMF7, SLAMF8, SLC15A4, SLC16A6, SLC1A2, SLC1A3, SLC24A3, SLC25A26, SLC25A3, SLC25A45, SLC25A48, SLC2A1, SLC34A1, SLC35D4, SLC35F6, SLC35G3, SLC38A1, SLC39A11, SLC4A3, SLC52A1, SLC6A13, SLC71A1, SLC7A10, SLC7A5, SLFN5, SMAD3, SMAD7, SMG6, SMIM24, SMIM29, SMIM3, SMNDC1, SMOX, SNTB1, SNTB2, SOX4, SPACDR, SPATA13, SPEN, SPG7, SPI1, SPINT1, SPIRE2, SPNS3, SPOCK2, SPON2, SPSB4, SPTB, SPTBN1, SPTSSB, SQSTM1, SRPK2, SRSF9, SS18L1, SSBP4, SSUH2, ST3GAL1, ST3GAL5, ST3GAL6, ST6GAL1, ST6GALNAC6, ST8SIA4, STAB1, STAT4, STAT5B, STK10, STK17A, STK17B, STK26, STRIT1, SUB1, SUPV3L1, SUSD1, SYK, SYNE1, SYNE2, SYVN1, TADA2B, TADA3, TAFA1, TBC1D24, TBC1D2B, TBCD, TBKBP1, TBX21, TC2N, TCF7, TCHP, TENT4A, TEX101, TFEB, TFPI, TG, TGFBRAP1, TGIF1, THAP6, TIGIT, TIMP2, TIPARP, TKT, TLE3, TM6SF1, TMBIM1, TMC1, TMC4, TMED10, TMEM109, TMEM120B, TMEM131L, TMEM14C, TMEM161B, TMEM178B, TMEM181, TMEM38A, TMEM88, TMIGD3, TNF, TNFAIP3, TNFAIP8, TNFRSF1B, TNFRSF21, TNFRSF6B, TNFSF13, TNFSF14, TNIP1, TNIP3, TNNT3, TNS3, TOGARAM2, TOP1, TP53BP1, TPH2, TPM4, TPSAB1, TRABD2A, TRAF1, TRAF2, TRAPPC10, TRAPPC3, TREM1, TRERF1, TRIM35, TSC2, TSHZ1, TSLIG1, TTC38, TTC39B, TTC39C, TTC7A, TTLL9, TUB, TUBA4A, TULP4, TUSC1, TUT7, UBAC2, UBE2E2, UBXN1, UCK1, UCP3, UEVLD, UFL1, UMODL1, UNC119, UNC13D, UNC50, UNC5B, UPP1, USP6NL, UST, UTRN, VARS1, VAV3, VCAM1, VIT, VNN2, VOPP1, VPS13C, VPS13D, VPS16, VPS25, VPS26A, VXN, WBP1L, WDR1, WDR4, WDR70, WDR90, WIPF1, XCL2, XIRP2, XPO6, XPO7, XXYLT1, XYLT1, YARS1, YTHDF3, ZAP70, ZBED2, ZBP1, ZBTB16, ZBTB48, ZC3H12C, ZC3H18, ZC3HAV1L, ZCCHC2, ZEB2, ZFHX3, ZMIZ1, ZNF239, ZNF250, ZNF267, ZNF280D, ZNF365, ZNF442, ZNF471, ZNF521, ZNF541, ZNF626, ZNF746, ZNF831, ZNHIT2, ZSWIM6, ZUP1

Column: mmc2.xlsx-241223_rowRanges_all_1940_peaks-Unnamed_7
Genes (1206): ABCA4, ABCB9, ABCC1, ABCG1, ABHD17A, ABHD2, ABLIM1, ACO2, ACOT11, ACOT9, ACOX3, ACOXL, ACSF3, ACSL6, ACTR3C, ACVR1, ADAMTS17, ADAMTSL4, ADARB1, ADD3, ADGRB2, ADGRE2, ADGRF1, ADGRG1, ADGRG5, ADO, ADRA2A, ADRB2, ADSS2, AFF1, AGAP1, AGFG2, AGO2, AHNAK, AIF1, AIF1L, AIM2, AK2, AK4, AKAP13, AKNA, ALDH2, ALDH3B1, ALOX15B, AMN1, AMPD2, AMT, AMZ2, ANKDD1A, ANKRD11, ANKRD18B, ANKRD22, ANKRD33B, ANO10, ANO4, ANP32B, ANPEP, ANXA2, ANXA5, ANXA6, AOAH, AOPEP, AP1S3, APBB1IP, APOBEC3H, APOL3, APOL6, ARAP2, ARHGAP22, ARHGAP25, ARHGAP26, ARHGAP39, ARHGAP40, ARHGEF1, ARHGEF3, ARID1B, ARID5B, ARL6IP5, ARMC6, ARPC1B, ARPC2, ARRB2, ARSA, ART3, ASAP1, ASB4, ASCL2, ASIP, ASMTL, ASTN2, ATF7IP, ATF7IP2, ATG10, ATM, ATP2A2, ATP2A3, ATP2B2, ATP2B4, ATP2C1, ATP5IF1, ATP6V1G2, ATP6V1G3, ATXN1, ATXN7L1, AUTS2, AZI2, B3GALT1, B4GALNT3, B4GALT5, BABAM2, BACH2, BAIAP3, BANK1, BARX2, BBC3, BCDIN3D, BCL11B, BCL2, BCL2L14, BCR, BEND4, BEND6, BICC1, BICDL1, BICRAL, BIN1, BIN2, BIRC3, BMP1, BPNT2, BRD4, BRD7, BRF1, BRME1, BTBD3, BUB1, C10orf105, C19orf81, C1GALT1, C20orf203, C3orf18, CAB39, CABIN1, CACNA1C, CACNA2D4, CACNG2, CACTIN, CADM1, CALCRL, CAMK2N2, CAMTA1, CARD11, CARS2, CBFA2T3, CBLB, CBR4, CBX7, CCDC12, CCDC149, CCDC74A, CCDC85A, CCDC88C, CCL18, CCL5, CCND3, CCNI2, CCR6, CCSER1, CD226, CD247, CD2BP2, CD37, CD44, CD48, CD5, CD53, CD6, CD7, CD72, CD79A, CD81, CD99, CDC14A, CDC42EP3, CDC42SE2, CDC7, CDH13, CDH17, CDK14, CDK17, CDK18, CDK5RAP1, CDK6, CDKN1B, CDKN2B, CDRT15, CEACAM21, CELF2, CEMIP2, CEP78, CERKL, CERS4, CFAP20, CFAP20DC, CFAP251, CFAP299, CFAP61, CFAP77, CFLAR, CHAF1A, CHD2, CHD4, CHD7, CHI3L2, CHMP6, CHRNA7, CIBAR2, CIDEA, CIITA, CIMAP2, CISD3, CLDN10, CLDN15, CLEC11A, CLEC2D, CLIC1, CLIC5, CLIP4, CLSTN1, CMC1, CMIP, CMKLR1, CNNM2, CNOT12, CNOT6L, CNPY4, COBLL1, COL27A1, COL6A3, COL9A3, COPB1, CORO1B, CORO1C, CPT1A, CPXM1, CRB2, CREB5, CREM, CRISPLD1, CRY1, CRYZL2P-SEC16B, CSF2, CSNK1D, CST7, CST9, CTAGE1, CTIF, CTNNBIP1, CTNND2, CTR9, CTSE, CUBN, CUEDC1, CXCL2, CXCL3, CXCR3, CXCR4, CXCR5, CYB5R1, CYB5R3, CYFIP2, CYP26A1, CYP4F12, CYRIB, CYTH1, CYTH3, CYTIP, DACH1, DACT1, DAPK1, DAZAP1, DBNDD1, DCPS, DCSTAMP, DDX1, DEFB129, DEFB131A, DENND2D, DENND3, DFFB, DGCR8, DGKD, DGKH, DGKQ, DGKZ, DGLUCY, DHRS11, DHRS12, DIDO1, DIP2A, DIP2C, DIPK1A, DIXDC1, DLEC1, DLG2, DLG5, DLK1, DLX1, DNAAF3, DNAH10, DNAI2, DNAJB12, DNAJB6, DNAJC17, DNAJC5, DNAJC8, DNM2, DOCK8, DOK4, DPP8, DPYSL2, DPYSL4, DRC7, DSG2, DST, DTHD1, DUS2, DUSP2, DYRK1A, DZIP1L, EBF4, ECE1, EDARADD, EDEM1, EEIG2, EEPD1, EFHB, EFHC2, EFNA5, EGFR, EHD1, EHD2, EIF2S3B, EIF4E3, ELF1, ELK3, ELMO1, ELOVL6, ELOVL7, EMID1, EMILIN2, EMP1, ENC1, EPHA4, EPHB1, EPPK1, EPS15L1, EPS8L1, ERLN, ERN1, ESPN, ETS1, EVI2B, F2R, FAM107B, FAM117A, FAM167A, FAM174B, FAM193A, FAM9B, FAM9C, FAR2, FASLG, FBRSL1, FBXO34, FBXO41, FBXO48, FBXW10B, FCGR3A, FCGR3B, FCHSD2, FCMR, FERMT1, FFAR2, FGD2, FGFBP2, FGFR3, FHL2, FILIP1, FKBP11, FLNA, FLT3, FNBP1, FOS, FOXE1, FOXK2, FOXN1, FOXN3, FOXO1, FOXP1, FRMD4B, FRMD8, FSCN3, FSIP1, FYCO1, FYN, FZD1, GAB1, GAB3, GADD45B, GALNT10, GALNT11, GARIN4, GARRE1, GATA3, GATA6, GATAD2A, GBP1, GCNT2, GDPD5, GFOD1, GGA1, GGA2, GGA3, GGTA1, GIMAP2, GIMAP8, GIPR, GK5, GLG1, GLIS1, GLMP, GMPS, GNAO1, GNB4, GNB5, GNG14, GNG2, GNS, GOLGA4, GOLIM4, GOLM1, GPD1L, GPR132, GPR15LG, GPR171, GPR18, GPR183, GPR21, GPR55, GPR68, GPRC5C, GPRIN1, GPRIN3, GPSM1, GPT2, GRAMD4, GRB7, GRIN2D, GRK2, GSE1, GTF2I, GTF3C1, GTF3C6, GUCY1A1, GUCY1B1, GXYLT1, GYG1, GZMB, GZMM, H2BC10, H4C8, HAVCR1, HDAC4, HELZ, HIC1, HID1, HIP1, HIRA, HIVEP3, HK1, HLX, HMBOX1, HNRNPA1, HNRNPC, HNRNPUL1, HOXC4, HPS4, HPSE, HS6ST1, HSBP1L1, HSH2D, HSPA4L, HSPA8, HSPA9, HSPB1, HTR1F, HTR2A, HTRA3, HTT, HVCN1, IARS1, ICA1, ICAM2, ICAM5, IDH2, IFIT1B, IFITM10, IFNG, IFNLR1, IGF2R, IGFBP7, IGSF6, IKZF1, IKZF3, IL10RA, IL12RB2, IL17C, IL18R1, IL21R, IL2RB, INHBA, INPP4A, INPP5A, INTS1, INTU, IPCEF1, IQCE, IQCN, IQSEC1, IRF2, IRF2BP2, ISG15, ITGAE, ITGAM, ITGAX, ITGB5, ITK, ITPA, ITPRIP, ITPRIPL1, JAG1, JAKMIP1, JPH3, JUP, KANK1, KAT7, KAT8, KCNAB2, KCNC4, KCNIP1, KCNIP2, KCNK9, KCNN4, KCNQ1, KCTD3, KDM1A, KDM2B, KDM4B, KIAA0232, KIAA0513, KIAA1671, KIF12, KIF21A, KIF2A, KIF3C, KIF5C, KIRREL1, KIT, KL, KLF11, KLF12, KLF13, KLF2, KLHDC4, KLRD1, KPNB1, KRT2, KRT7, KRT71, KRT74, KRTAP10-8, KRTAP12-3, KSR1, KYNU, L3MBTL4, LAG3, LAIR1, LAMC1, LARP1, LCA5, LCK, LCLAT1, LCOR, LCP1, LCT, LDLRAD3, LGR6, LIMD1, LLGL2, LMAN2, LMX1B, LOC124900275, LOC124900338, LOC124902392, LOC124902436, LOC124903442, LOC127903862, LPAR5, LPCAT1, LPCAT2, LPIN1, LPIN2, LPP, LRBA, LRP1B, LRP6, LRRC8A, LRRC8C, LRRFIP1, LRRK2, LUZP1, LY9, LYAR, LYL1, LYN, LYST, MACROD2, MACROH2A1, MAD1L1, MADCAM1, MAF, MAL, MAML3, MANBA, MAP2, MAP3K20, MAPK1, MAPK10, MAPK14, MAPKAPK2, MAPT, MARCHF3, MARCHF4, MARK2, MAST4, MATR3, MBP, MCF2L, MCF2L2, MCOLN1, MCOLN3, MCTP1, MDGA1, ME1, MED12L, MED15, MEI4, MERTK, METRNL, METTL21A, MEX3B, MFSD2A, MGAT4B, MGAT5, MGLL, MIB2, MICU1, MIDN, MIGA2, MINDY4B, MITF, MLLT3, MMP24-AS1-EDEM2, MMP28, MN1, MOB3A, MOV10, MPRIP, MRFAP1, MROH8, MRPL1, MRPL10, MRPL15, MS4A10, MS4A4A, MSH2, MSI2, MSN, MT1F, MTSS1, MUSK, MXI1, MYBL1, MYH9, MYL10, MYL12B, MYO1B, MYO1C, MYO5C, MYO9B, MYOM2, MYRFL, NAALADL2, NABP1, NAIF1, NBN, NCALD, NCAPD3, NCLN, NCOA1, NCOA7, NCOR2, NCR1, NDE1, NDFIP1, NDFIP2, NDRG1, NDRG2, NDRG4, NECAP2, NEK6, NEK7, NEURL1B, NFASC, NFATC2, NFATC4, NFIX, NFKB1, NFX1, NHEJ1, NHERF2, NHSL2, NIBAN1, NIBAN2, NIBAN3, NLN, NLRC5, NME7, NMRAL1, NNMT, NOC4L, NOSIP, NOTCH1, NOTUM, NPRL3, NPTX1, NPTX2, NR3C2, NRARP, NRCAM, NRG2, NSD3, NT5C2, NT5M, NUB1, NUCB2, NUDT5, NUMBL, NUP210, NXPH2, NXPH4, OASL, OPA3, OPCML, OPTN, OR1E2, OR1M1, ORAI2, OSBP2, OSBPL1A, OSBPL7, OSM, OSR2, OSTF1, OTUB1, OXR1, P2RX1, P2RY8, PALM, PARL, PARM1, PARVB, PBX1, PBX3, PBX4, PCNT, PCNX1, PCSK7, PCYT1A, PDE4D, PDE8B, PDGFB, PDIA5, PDZK1, PER2, PEX14, PEX39, PFAS, PHETA1, PHF19, PHF21A, PHLPP1, PI4K2A, PI4K2B, PI4KA, PIEZO1, PIEZO2, PIGA, PIK3CA, PIK3CB, PIK3CG, PIK3IP1, PIK3R5, PIK3R6, PIN4, PIP4K2A, PIP5K1B, PIP5K1C, PIP5KL1, PITPNC1, PITPNM2, PKN1, PLA2G15, PLAAT3, PLAAT4, PLB1, PLCG2, PLCXD2, PLD3, PLEK, PLEKHF1, PLXNA4, PLXND1, POLR1A, POLR1E, POP4, POU2F2, PPCDC, PPHLN1, PPM1H, PPP1R16B, PPP2R2B, PPP2R2D, PPP2R5B, PPP2R5C, PPP3CA, PPP3CC, PRAM1, PRDM1, PRDM11, PRELID2, PREP, PREX1, PRF1, PRICKLE1, PRKCB, PRKCE, PRKCH, PRKCQ, PROM1, PROSER2, PRPF40B, PRR5, PRR5L, PRRG4, PRSS1, PRSS16, PRSS2, PSD3, PSMA6, PSTPIP1, PTCH1, PTGER2, PTGER4, PTH2R, PTK2B, PTK7, PTMA, PTPN2, PTPRC, PTPRE, PTPRJ, PXK, PYGB, QPRT, RAB11FIP4, RAB29, RAB37, RAB3C, RAB8B, RAD51B, RALGAPA2, RALGPS1, RAP1GAP2, RAP2B, RAPGEF1, RAPSN, RARA, RASSF4, RASSF5, RAVER2, RBCK1, RBM39, RBPMS, RCBTB2, RD3, REEP5, REM2, RET, RGS3, RGS9, RHBDF2, RHOG, RHOH, RIMBP2, RIN3, RINL, RIPOR1, RNF125, RNF126, RNF19B, RNF212, RNF213, ROPN1L, ROR1, ROR2, RORA, RPA1, RPAP2, RPH3AL, RPN1, RPS6KA2, RPS6KA5, RREB1, RSU1, RTKN, RTP5, RUNX1, RUSC2, S100P, S1PR5, SAMD10, SAMD3, SAMD4A, SARS2, SATB1, SCARB1, SCGB1C2, SCHIP1, SCLT1, SCML4, SDCBP, SDK2, SEC61B, SECISBP2, SELL, SEMA4D, SEPTIN9, SERBP1, SERPINB6, SETBP1, SETX, SFI1, SFMBT1, SGCD, SGMS2, SGPP1, SH2B3, SH3BP2, SH3BP5, SH3BP5L, SH3D19, SH3RF1, SIGLEC6, SIGLEC9, SIPA1L1, SKAP1, SKI, SLA, SLA2, SLAMF7, SLAMF8, SLC15A4, SLC16A6, SLC1A2, SLC1A3, SLC24A3, SLC25A26, SLC25A3, SLC25A45, SLC25A48, SLC2A1, SLC34A1, SLC35D4, SLC35F6, SLC35G3, SLC38A1, SLC39A11, SLC4A3, SLC52A1, SLC6A13, SLC71A1, SLC7A10, SLC7A5, SLFN5, SMAD3, SMAD7, SMG6, SMIM24, SMIM29, SMIM3, SMNDC1, SMOX, SNTB1, SNTB2, SOX4, SPACDR, SPATA13, SPEN, SPG7, SPI1, SPINT1, SPIRE2, SPNS3, SPOCK2, SPON2, SPSB4, SPTB, SPTBN1, SPTSSB, SQSTM1, SRPK2, SRSF9, SS18L1, SSBP4, SSUH2, ST3GAL1, ST3GAL5, ST3GAL6, ST6GAL1, ST6GALNAC6, ST8SIA4, STAB1, STAT4, STAT5B, STK10, STK17A, STK17B, STK26, STRIT1, SUB1, SUPV3L1, SUSD1, SYK, SYNE1, SYNE2, SYVN1, TADA2B, TADA3, TAFA1, TBC1D24, TBC1D2B, TBCD, TBKBP1, TBX21, TC2N, TCF7, TCHP, TENT4A, TEX101, TFEB, TFPI, TG, TGFBRAP1, TGIF1, THAP6, TIGIT, TIMP2, TIPARP, TKT, TLE3, TM6SF1, TMBIM1, TMC1, TMC4, TMED10, TMEM109, TMEM120B, TMEM131L, TMEM14C, TMEM161B, TMEM178B, TMEM181, TMEM38A, TMEM88, TMIGD3, TNF, TNFAIP3, TNFAIP8, TNFRSF1B, TNFRSF21, TNFRSF6B, TNFSF13, TNFSF14, TNIP1, TNIP3, TNNT3, TNS3, TOGARAM2, TOP1, TP53BP1, TPH2, TPM4, TPSAB1, TRABD2A, TRAF1, TRAF2, TRAPPC10, TRAPPC3, TREM1, TRERF1, TRIM35, TSC2, TSHZ1, TSLIG1, TTC38, TTC39B, TTC39C, TTC7A, TTLL9, TUB, TUBA4A, TULP4, TUSC1, TUT7, UBAC2, UBE2E2, UBXN1, UCK1, UCP3, UEVLD, UFL1, UMODL1, UNC119, UNC13D, UNC50, UNC5B, UPP1, USP6NL, UST, UTRN, VARS1, VAV3, VCAM1, VIT, VNN2, VOPP1, VPS13C, VPS13D, VPS16, VPS25, VPS26A, VXN, WBP1L, WDR1, WDR4, WDR70, WDR90, WIPF1, XCL2, XIRP2, XPO6, XPO7, XXYLT1, XYLT1, YARS1, YTHDF3, ZAP70, ZBED2, ZBP1, ZBTB16, ZBTB48, ZC3H12C, ZC3H18, ZC3HAV1L, ZCCHC2, ZEB2, ZFHX3, ZMIZ1, ZNF239, ZNF250, ZNF267, ZNF280D, ZNF365, ZNF442, ZNF471, ZNF521, ZNF541, ZNF626, ZNF660-ZNF197, ZNF746, ZNF831, ZNHIT2, ZSWIM6, ZUP1

Column: mmc3.xlsx-Sheet1-Unnamed_4; mmc3.xlsx-Sheet1-Unnamed_5
Genes (125): ABCC1, ADGRF1, ANKRD33B, ANO4, ART3, ASB4, ATG10, ATP2A2, BARX2, CABIN1, CACNA1C, CACTIN, CAMTA1, CBFA2T3, CD99, CFAP20, CHD4, CIDEA, CLBA1, CLEC11A, CMKLR1, CST7, CTR9, CYB5R1, CYB5R3, DCSTAMP, DEFB131A, DLG2, DUS2, EFHC2, EMP1, FOXK2, FRMD8, GABRB1, GALNT5, GCNT2, GFOD1, GNB1L, GNG14, GPR132, GRAMD4, GTF3C6, HIC1, HNRNPA1, HTRA3, INTS1, IQCE, ITGAM, JPH3, KANK1, KAT8, KCNAB2, KCNIP1, KCNK9, KDM4B, KIRREL1, LCOR, LRP1B, LRRFIP1, LYL1, MAGEF1, MAML3, MARK2, MATN2, MATR3, MCF2L2, ME1, MN1, MOV10, NAALADL2, NEK7, NNMT, NOTUM, NPTX2, NRARP, NTRK2, NXPH2, OPCML, PALM, PARL, PARVG, PLCG2, PPCDC, PPHLN1, PPP2R2D, PRKCE, PROM1, PSMA6, PTGER2, PTMA, PXK, RBPMS, RIMBP2, RIN2, ROPN1L, RPH3AL, RUNX1, SCHIP1, SCLT1, SH3BP5L, SLC25A29, SLC52A3, SLC6A13, SMIM17, SPACDR, SPG7, SQSTM1, SSBP2, ST3GAL6, STK17A, TBX1, TFPI, TKT, TM6SF1, TMEM88, TNFRSF21, TNS3, TP53BP1, TPSAB1, TTC7A, UBXN1, UGT2B28, WDR4, XIRP2, ZBTB48
